Paper: PMC3477584
Source: Rummagene, which extracts columns of genes from supplementary tables. Genes are given as human symbols even where the study used another organism, and not in the table's order.

Column: JBB2012-260983.nxml--Target_gene
Caption: or was compared to PGK1 (housekeeping gene) expression. Primers, whose sequences are shown in **Table 1**JAM-AClaudin 2A CateninGAPDHTLR1TLR3TLR4TLR5TLR9PGK1
Genes (7): GAPDH, PGK1, TLR1, TLR3, TLR4, TLR5, TLR9
